Gene lists read by software from the paper's tables and supplementary files (Rummagene). Names were converted to human gene symbols, whatever the organism studied; row order is not kept.

Genes (38): AKT2 APC ADORA2B ASH1L ABI1 ACOT12 ANGPT2 ADM ARID2 AKT3 AMOTL2 ASXL2 ATF4 ARG1 AKT1S1 ATF2 ACKR3 ACTG2 ABL1 ACSL3 ARID4B AGO4 AKT1 ABCG2 ABCC1 ARID1B AIMP2 ALDH1A3 ABCC4 ADH1A ACKR2 AR ALDOA AGO2 ADORA2A ALK ARID1A ARID4A
Column: PROS-85-374-s001.pdf-0-Gene_List_-_nCounter_Tumor_Signaling_360_Panel

Genes (34): BRIP1 BCAP31 ATP7A BMPR1A BCL2 ATG101 BRCA1 AXL BLM B4GALT1 BCL2A1 ATM BMPR2 ATRX BRAF AURKA BLK BAD BAX ATR BIRC5 AURKB BIRC3 ATG4B ATOX1 BRCA2 B2M ATG2B BCL2L1 B4GALNT1 BHLHE40 ATXN7 BRMS1 BTK
Column: PROS-85-374-s001.pdf-1-ATF7IP

Genes (44): CCR2 CA9 CCNA2 CCL21 CAV1 CD300A CCND1 CCNF CD28 CCR1 CCR5 CD209 CBX2 CCL4 CCNK CD274 CCL2 CCR4 CD247 CASP3 CARD11 CD27 CCNB2 CCL13 CD22 CD276 CCR7 CCND2 CCS CD244 CCL19 CCNB1 BUB1B CCNE1 CCL5 CCNE2 CD163 C3AR1 CD14 CD19 CALML3 CACYBP CCNT1 BYSL
Column: PROS-85-374-s001.pdf-2-BUB1

Genes (40): CD3D CD40 CD4 CDK6 CD53 CD38 CDCA5 CD3G CD3E CDH11 CENPA CDCP1 CDK1 CD86 CD68 CD44 CDK12 CDC20 CEACAM3 CD6 CDK2 CDH5 CD84 CD8A CD34 CDC25C CD80 CDCA8 CDKN1A CD8B CHD8 CDH1 CGAS CFLAR CEACAM1 CD40LG CD47 CDK4 CDKN2A CDC25A
Column: PROS-85-374-s001.pdf-3-CD33

Genes (42): CHEK2 CREBBP DCN DKC1 COL6A2 CTNND1 DLL3 COL4A2 CXCL9 CHUK CTSW DNMT1 CRK CSF2RA CTLA4 CPA3 CSF3R CXCR4 CSF1R DNA2 CREB1 COP1 CYFIP1 CPT2 CTNNA1 CLSPN CTNNB1 CXCL11 CMKLR1 COX5B CXCR6 COL4A1 CSF2RB CXCL10 CLOCK CXXC5 CXCR2 DICER1 CYBB COL6A1 CHMP2A COL6A3
Column: PROS-85-374-s001.pdf-4-CHEK1

Genes (42): EOMES FANCI ESRP1 EDN1 ERBB3 EIF4EBP1 EGLN3 EGFR EPAS1 FCAR SACK1A ERBB2 EPCAM EXO1 ELOVL5 ESRP2 ESR1 FBLN2 ESR2 EHHADH ENTPD1 EGF EP300 DUSP6 FASLG ENTPD2 EPC1 EIF4G1 FBLIM1 FBN1 FANCD2 E2F2 EZH2 FAS E2F1 EME1 ERO1A EIF2AK3 DOCK2 ERN1 FANCA DTL
Column: PROS-85-374-s001.pdf-5-DOCK1

Genes (38): GRB7 FGFR2 FRMD6 FOXM1 FGF7 GPNMB GLUD1 FZD4 FLT4 FZD7 GALNT3 GPX1 FOXP3 FZD1 GNLY FGFR3 GPT FSTL1 FOS GABARAP FGFR1 GRAP2 GLUD2 FLT1 FPR1 GMPS GNAI3 FGFBP1 FLT3 GABPA FOXA1 FCRL2 FZD8 FMOD FOXP1 GLUL FEN1 FOLH1
Column: PROS-85-374-s001.pdf-6-FCGR3A_B

Genes (42): IDO1 H2AX GZMB IDO2 GSTM4 HSPB1 HSD11B1 HDAC1 HK2 GSR HUWE1 HLA-E GRHL2 HDC ICAM1 HLA-C HAVCR2 IFNAR2 GZMH HLA-A ICOS HLA-DQA1 HGF IDH2 HLA-DRB1 HRAS HLA-B IFNA1 HMOX1 GSK3B GZMA HMGA1 IFNGR2 GTSE1 IGF1R GZMK HCK HJURP IFNG IFNAR1 IDH1 HIF1A
Column: PROS-85-374-s001.pdf-7-GREM1

Genes (40): IL15 ITGB3 ITGA5 IL6 IL12B ITGAL IRF1 IL10 IRF4 INHBA IRF3 ITGA11 IL12RB1 ITGAX IL2RA IL21R IL2RG ITGA1 IL7 IL27RA IRF7 ITGB1 IL10RA IL11 IL15RA ITGB2 ITGAV ITGB6 IL7R IQGAP1 ITGAM IKBKG IL6ST IL9R IL2RB ITGA8 IL22RA2 IL3RA ITGB5 IL4R
Column: PROS-85-374-s001.pdf-8-IGFBP3

Genes (35): KAT2B KIR2DS4 KDM3B KIR2DL4 KLRG1 KLK4 KLK2 KLRD1 KDM1A JAG1 KDR KDM5A KLK3 JAK3 JAK1 ITPR3 JAK2 KEAP1 KIT KIR3DL1 KIF23 JUP KAT6B KLF5 ITK KIF2C KIF20A KLRB1 KAT6A ITPR1 JMJD1C JUN KIR3DL2 KDM6A KIR2DL3
Column: PROS-85-374-s001.pdf-9-ITGB8

Genes (42): LAMC1 LIG1 MAGEC1 LAIR1 LOX LTA KRT17 MAP2K2 LAMTOR4 MAP2K1 LIN9 LATS1 MAFG LCK LAT LTB LAMB1 LMNB1 LTBR LILRB2 KRT16 MALL LAMA4 LAMB3 LRRC32 LY96 LAMTOR2 LYN LAMTOR1 LAMC2 KMT2D KMT2A LDHA MAGEC2 LCN2 KPNA2 LAMA2 LTBP1 MAML2 LAMTOR5 KRAS LAG3
Column: PROS-85-374-s001.pdf-10-KLRK1

Genes (32): MSLN MS4A1 MAPK8 MCL1 MGA MDM2 MKI67 MS4A4A MLANA MSH2 MAPK14 MX1 MS4A2 MMP9 MUC16 MYB MLST8 MAPK13 MAPK1 MUC1 MAPK3 MTHFD2 MCM2 MET MCM4 MTOR MAP3K7 MLH1 MNDA MYBL2 MYC MST1R
Column: PROS-85-374-s001.pdf-11-MAP3K14

Genes (37): OAS1 NME1 OSM P4HA2 NDUFA2 OAS2 NFKB2 NOTCH3 NCR1 NSD1 NCF2 NFKB1 NRAS NEIL3 NUF2 NOS3 MYL9 NANOG OSMR NCK1 NFE2L2 NOS2 NEK2 NCAPG NFAM1 OAS3 NDUFB1 NCF1 NT5E NKX3-1 NFATC2 NUDT2 NKG7 NCOA2 NF1 NCOR1 NBL1
Column: PROS-85-374-s001.pdf-12-MYD88

Genes (32): PIK3R2 PIK3R3 PARP3 PARD3 PDK1 PDGFRB PCLAF PARVA PA2G4 PGF PIK3CD PDCD1LG2 PFKP PHB1 PAK2 PDLIM5 PKM PIK3R1 PDPK1 PDGFB PIK3R4 PGK1 PBRM1 PDGFRA PFKFB3 PCNA PIK3CB PIK3R5 PARP1 PDCD1 PARP2 PIK3CA
Column: PROS-85-374-s001.pdf-13-P4HB

Genes (41): PTGER3 PRIM1 RAF1 POLE PTGER1 PLCB3 PLEK2 PRDX6 PTGER2 RB1CC1 PLAU PSMB9 PTGER4 PRDX1 RAD51AP1 RAD51 PRF1 PRKCA PPAN PSMB7 POU5F1 RASA1 RB1 PRKCB PNOC RBBP5 PSMB10 PTCH2 PRDX2 RAC3 PMAIP1 RAD54B RAD54L PLCG2 PTCH1 PTPN6 PRKACA PTPRC PTGS2 PLK1 PTEN
Column: PROS-85-374-s001.pdf-14-PLA2G4A

Genes (38): SDC1 SELL REL SIGLEC9 SHH SAV1 RUNX1 RBX1 RFC3 SERPINB5 RIMKLB SETD2 RUVBL1 RNF111 S100A12 SKP2 ROCK1 RET SF3B1 SIRPA SFN RICTOR SIGLEC5 RPTOR RRAGC SERPINE1 SKIL SKA1 SIN3A RPA3 SLC1A5 RRM2 ROCK2 SH2D1A RFC2 RFC4 RELB SH3PXD2A
Column: PROS-85-374-s001.pdf-15-RBL1

Genes (39): SQLE SOCS1 SOCS3 SLC7A5 TAP2 SNAI1 SPHK2 SRC SOX7 SRM STAG2 SMAD7 SMS SMC3 SREBF1 SOD1 SPINT2 STK3 SPINT1 SLIT2 SUPT16H SORD SMO SLPI SPDEF TAP1 STAT1 SNAI2 SOX2 SPIB SOS1 STK4 SYK STIP1 STAT3 SQSTM1 STAT4 SSRP1 STING1
Column: PROS-85-374-s001.pdf-16-SLC2A1

Genes (46): TIGIT TIMELESS TMPRSS2 TGM2 TLR4 THBS2 TOX4 TNFRSF17 TEK TNFAIP3 TNFSF14 TOX2 TNFRSF9 TNFSF13B TOX3 TGFB1 TET2 TNFSF8 TNFRSF18 TP73 TCF7 THBS1 TGFBR2 TEAD2 TCOF1 TOP2A TOX TJP1 TEAD1 TNS4 TERF2IP TNFRSF4 TP53 TPI1 TLR3 TFDP1 TCL1A FASTKD4 TNS1 TGFB2 TPD52 TNF TBX21 TGFB3 TERT TNFSF11
Column: PROS-85-374-s001.pdf-17-TAPBP

Genes (43): ZMYM2 TRRAP WASF2 DNAJC14 TRAT1 ABCF1 GUSB WEE1 TSPAN1 UBE2T XBP1 MRPL19 OAZ1 TXNRD2 ERCC3 VAV1 UGDH TTK UBE2C TUBG1 TRAF6 ZEB1 WRAP53 TXN VEGFB WWC1 TRAF1 VCP TXN2 VEGFD VWF VEGFC WNT5A NRDE2 YAP1 UCHL5 VEGFA TYROBP XRCC2 WWTR1 POLR2A ZAP70 G6PD
Column: PROS-85-374-s001.pdf-18-TPX2

Genes (10): TFRC PUM1 STK11IP TBP SDHA SF3A1 UBB TBC1D10B TMUB2 TLK2
Column: PROS-85-374-s001.pdf-19-PSMC4

Paper: PMC11776441
